Source: Rummagene, which extracts columns of genes from supplementary tables. Genes are given as human symbols even where the study used another organism, and not in the table's order.

Genes (612): STK17A, CXCL14, TNFAIP2, SERPINF2, C19orf33, RPS27A, MS4A1, TNFRSF11B, CD27, GZMK, PRELP, COXFA4L3, SELENOM, CCL5, HDC, TSPAN1, S100A14, KRT86, CDX2, FOXF1, SARAF, CAV1, S100A8, SMIM24, HERPUD1, CD52, PROCR, CES2, TCF7, GNG13, IDO1, SCG5, CYGB, IFITM3, MGP, NTRK2, LEFTY1, SPARC, CENPF, S100A13, CD72, FCRL5, COX4I2, NOTCH3, CDX1, NSG1, RGS13, GPR15LG, IL4I1, XBP1, BIRC5, PTPN7, ESAM, TBX10, CD1E, FFAR4, TST, RBPMS, CA2, GJB3, PTN, HCST, MS4A8, COL1A1, CLEC9A, OTOP2, TXN, HTR3E, SERPINA1, SOX8, CA7, KCNE2, BMP4, MUC2, GGT5, GMPR, GPR153, TTR, CLDN4, AVIL, HSD17B6, LTBP4, CST7, CD163L1, PDGFD, TSPAN4, CCN2, ZNF331, AZGP1, TPM2, IL1B, SNAI2, CLEC14A, CD79B, H3-3B, CSRP2, IL2RG, CLDN7, CXCL12, HOPX, GUCA2A, LAMA4, PTMS, CTSC, TMSB10, MS4A7, RHEX, CD37, PPP1R14A, RPS2, LTC4S, CCL20, MYL9, RGS1, PTPRCAP, MXRA8, TCEA3, CCR7, TCL1A, LAPTM5, MMP1, CLU, CD320, EFEMP2, PCLAF, AGT, CDKN3, MUC13, CD8B, ST14, UCP2, S100P, CLEC10A, ARPC1B, SUGCT, CES1, KLF5, GUCA2B, SH2D7, MS4A12, TUBA1B, SPAG4, LGALS2, PPP1R1B, NEU4, CCR10, PDLIM3, PLA2G10, CEACAM5, PPP1R14D, KRTCAP3, IL17A, VSTM2A, CFP, SDCBP2, CCNA2, CD2, SELENOP, TMEM88, POLD1, S100A9, CA12, GCG, BGN, ADGRG6, CD69, CYTIP, NHERF2, SHD, CHP2, REG4, ICAM3, ITLN1, KRT8, EMILIN1, PGF, RPL15, ACAP1, CCL23, GPX2, TCF21, CCL8, FRZB, FOLR2, PTAFR, TRPM5, FXYD3, CTSK, CLDN5, RPL3, RRM2, NEUROD1, SGCE, MLXIPL, HLA-DQB2, CKB, JCHAIN, SDC2, CACNA1A, AKR1C3, GPR183, EVL, BTK, C1S, SLC2A6, TSPAN8, SERPINF1, ACKR1, BMX, HMGCS2, C3, C1QB, ENTPD8, EPCAM, FCN1, CKMT1B, JAML, SERINC2, CCL15, CYYR1, CXCR6, ALOX5AP, CEACAM7, STAB1, CAPG, PYY, PCK1, BATF, SLC39A5, MFAP5, CLEC11A, CD8A, CD200, AOC1, EDNRB, STMN2, MADCAM1, SLC14A1, CLSPN, FABP5, MT1G, ICOS, PIGR, ACTB, CA1, SH2B2, TESC, SIRPG, ARHGDIB, LIMD2, PLCG2, TIGIT, CD40LG, MYH14, DMBT1, MFAP4, COTL1, CNN1, MMRN2, MCAM, POU2AF1, SPINK1, IFITM1, COL1A2, PLAC8, CDC20, KRT19, CLDN3, SLC18A2, WDFY4, MARCKSL1, LRRC26, CD83, TMEM176B, CLCA4, PBK, FCER1A, GSN, CLCA1, HSD11B2, MMP2, TPX2, MS4A6A, NDN, CDHR5, ENHO, CD3E, AGR2, CFH, GNLY, NKG7, AKR1B10, PLAU, PLPP1, SERPING1, EVI2B, SDR16C5, IL2RB, CLIC3, CDH5, SELP, FUT2, SAMSN1, GNG11, RPL27A, WFDC2, GEM, ITM2A, PSTPIP2, TIMP3, BEST4, UGT2B17, LUM, CD7, RAB25, SDS, SSR4, FGF23, ASF1B, MZB1, CRYBA2, ABCA8, CHI3L2, CCL2, CTLA4, ADORA3, BHLHE40, ACTA2, BATF3, ALDOC, FBLN1, FKBP11, SELL, SEC11C, CRIP2, RPLP2, TYMS, GPA33, TOX2, TSC22D3, ASPN, SERPINH1, UBE2C, ELF3, MS4A4A, LTB, TM4SF18, GJB1, TFF1, SH2D6, HLA-DRB5, FAM3D, SELENBP1, MAOB, LYPD8, MKI67, TMEM45B, SPARCL1, CDCA7, VSIG2, EPS8L3, NUSAP1, PCSK1N, RETNLB, AP1M2, MISP, C1orf210, DCN, DKK3, MT1E, PRMT9, CMA1, RNASE1, PRSS8, JAM2, DUSP2, NCOR2, IRAG2, COX5B, PNOC, CHGA, EFEMP1, APOE, SLC44A4, LAD1, IL1RN, MYH11, TPSAB1, RAC2, STARD10, VSIG4, ADRB2, KLRF1, ELAPOR1, NPNT, GPX3, HTR3A, TIMP1, PRR15L, CKLF, IGFBP7, KRT81, ARPC2, CD36, VWA5A, CCL11, CDH17, SCGN, C1QA, LY6E, PLAT, EREG, MFGE8, KLRC1, LAMB3, CLRN3, COXFA4L2, ASCL2, GPSM3, MIA, C1R, BST2, SERPINA9, PRSS3, IGSF6, KLRD1, AMN, RPL37A, PMP22, CCN1, KRT18, PKIB, IL7R, CD74, GPR18, CBLC, SLC26A2, FABP1, P2RX5, SMOC2, F3, LGALS1, CD160, GATA2, CPA3, SOX17, VIM, KLRB1, ETHE1, RHOH, GUCY1A1, IL32, CALD1, NEURL1, KRT20, CASP3, SPINK2, COL6A1, S100A6, GCSAM, SFN, ZNF385D, TPPP3, CXCR5, INKA1, PRAP1, IL17RB, EXOC3L2, RSPO3, TNFRSF25, C7, TOP2A, SLAMF1, RGS5, CKMT1A, PRDX5, SMIM22, CTSW, KLRC2, VWF, NNMT, CD22, TMEM54, RBP7, HCLS1, ATP5MC1, UBE2J1, HPGDS, SOSTDC1, GZMH, IFI27, STAP2, NCF1, NUPR1, FLT1, GMFG, CXCR4, IL12RB1, GIMAP7, CCDC80, PLPP3, B2M, AMPD1, ZG16, VIL1, KRT1, IFNG, MUC1, FLT3, RPS4X, HOXB9, GZMA, FHL1, MSLN, EHD2, URAD, KLK1, EIF1, CD3D, RAB26, APLNR, SGO1, CTSE, SPC25, ALOX5, A2M, CD1C, AQP8, PTPRF, SPINT1, HLA-DMA, COL3A1, CHI3L1, SRGN, SPOCK2, C1QC, CTSG, FEV, RPS3, VPREB3, ERG, PTPRC, LMOD1, PTGS1, CCL4, RPL10A, TNFRSF17, CPVL, HCK, REP15, EAF2, RGCC, AURKB, BEX3, CST3, PLK1, NCOA7, CAVIN3, KCNMB1, SLC26A3, RBP1, DERL3, DMKN, PDCD1, HIGD1B, DHRS11, RPL36A, COX5A, RGMB, SPINK4, ADAMDEC1, PASK, RARRES2, MGST1, SHCBP1, IGFBP6, FXYD5, PRF1, COL6A2, CORO1A, TM4SF1, TK1, LGALS4, XCL2, PLAC9, CD48, SOD3, HHIP, CFD, CYBA, TAGLN, SVOPL, FCGBP, CENPA, POSTN, LCK, MYLK, SCT, MMP3, TNFSF13B, NR4A2, BANK1, PDGFRB, CD53, PCOLCE, CPE, BLK, TPSG1, ANXA13, COX7A1, ECM1, ACTG2
Column: EMMM-13-e14123-s006.xls-Data-Table_EV3_Markers_used_for_assignment_of_main_cell_types
Caption: using known marker genes (Smillie et al, 2019) (Fig 1B, Appendix Fig S2, Table **EV3**)  Table EV3  Click here for additional data file

Genes (1537): FNDC3B, FRZB, PRAP1, RAB9A, CTNND1, CLCA1, ATP5MC2, DYNLL1, TNFAIP2, DEFB1, HSD11B2, ANXA13, CAMK2N1, GGH, IFIT2, PAXX, FAM114A1, RPS16, TNFRSF11A, RASSF6, RPL22, ACTR2, CD320, FAM3D, TLE4, ANXA5, C19orf33, SLC12A2, TAP1, KRT80, HEXIM1, DEK, CDH1, TMEM37, FLNA, MTDH, RPL7A, ADIRF, GMDS, MALT1, EZR, PCLO, CHD3, CENPM, SELENOP, ADH1C, DBI, MYCBP2, RPS6, ITPR2, TNFRSF1A, ID3, RASD1, CDKN2A, CACYBP, AZGP1, TMC5, FLNB, FURIN, SCIN, FUT3, JCHAIN, APEX1, LMNB1, HES1, EIF2AK3, AURKB, BEX3, TGFBR2, A1CF, ACTB, GPRC5A, FOXQ1, PCM1, PSMB9, BCAM, ABLIM1, CEBPD, TRIB1, H4C5, FAXDC2, NCAPG, NSD2, ANPEP, TMEM61, MVP, CFDP1, SUB1, PARP14, SYNPO, TKT, CDKN3, TRPM6, TRAM1, HES6, MAL2, BTG2, NAAA, MYO1B, TYMS, PRKACB, CDC42EP3, B2M, SDCBP, FAM177B, CNN2, GFPT1, SLC28A2, PRELID3B, RPL28, BEST2, PRSS8, APLP2, NOP58, CEMIP, UPP1, KPNA2, MCM3, PLEKHG6, KLK1, SNORC, ACAT2, ID1, H4C3, HNRNPU, DKC1, SOCS1, S100A10, RASEF, YPEL3, FDFT1, LAPTM4A, METAP2, TSPAN8, ATP5MC1, TCOF1, KCNK6, MAT2A, CSTB, CKS2, FERMT1, DIAPH1, MYB, FAM107B, HLA-F, CLDN3, PLCG2, SPATS2L, IER3, HMCN2, CLSPN, PNRC1, OPTN, LIMCH1, C21orf58, HLA-E, PAPSS2, NOC3L, CD81, RANBP1, MAD2L1, SLC2A5, HNRNPDL, RPL35A, RGS13, EID1, DOCK4, DDAH2, MGST3, SLBP, RRAS, YBX1, LYPD8, SLC1A1, NUDT1, HSD17B2, SRSF7, BIK, MYO1E, SULT1A2, HPCAL1, RPS10, XDH, CDX1, RPL23, AOC1, FGFBP1, RPL10, NEU1, REG1A, CBX4, LEFTY1, EPHB2, ATP1B3, LIMA1, CLCA4, BAZ2B, CD14, B4GALNT4, TBX10, POLQ, TFCP2L1, SEPHS2, MACC1, RPS18, JUN, ATP6V1F, RPS4Y1, LITAF, FKBP11, CD47, GUCA2B, LIPG, MYBL2, TACSTD2, HTR3E, APPL2, FANCI, C12orf57, PI3, MARCKS, EFHD2, PLA2G2A, DCLK2, LGALS3, SCNN1B, H2AC6, YME1L1, DUSP1, NDRG1, RAD21, FRMD1, SAMD9L, PRR13, UGP2, MSH6, CDCA7, IGSF3, SNRPF, EIF2S2, CYB5B, PTGS1, ENTPD8, ORC6, HNRNPA1, IFNGR1, GALNT3, NBL1, KDM5B, IL17RB, IGSF9, ASCL2, EDN3, SYTL2, PPIB, SERP1, RPL18A, ZFP36L1, ENO1, CCDC34, EFNA1, NFIC, HMMR, TJP1, CFTR, EGR3, ANO7, CXCL1, GCHFR, H2AZ1, AMN, TMIGD1, SEC11C, PPP1R2, TSPAN6, CERS6, RPL13, AGR2, PKP2, ALOX5, CTBP2, MGAT5, HMCES, MCL1, HCK, CDKN1C, ETNK1, DOP1B, SRI, USP53, LGALS4, EZH2, RPS27, DNAJC12, ASPM, PLEC, SOX4, RPN2, ATF3, EIF3L, ACADS, CEP55, GALNT5, TMPRSS2, FCGRT, PLEKHB1, KCNE3, RAMP1, APP, ARPC3, PLAAT2, SMPD1, UTRN, RPS3, SHROOM3, SCGB2A1, RUNX1, HTR3C, SP100, FXYD5, FOSB, RPL24, SERTAD1, SGK1, TOB1, NICOL1, CGN, CNN3, CCL28, PGGHG, SERPINB1, MTSS1, ADGRG1, RHOU, PDZK1IP1, NET1, TRIM29, DDX39A, TIMP1, RCN1, TXNIP, NHP2, SAMHD1, SYTL5, MIMS2, TGFBI, MAP1LC3B, CKAP2, FAM43A, PALLD, TPM4, MYO5C, COTL1, SLC4A4, B4GALT5, VIPR1, GOLM1, GNG12, RIOK3, GPX2, MKI67, CGNL1, FTH1, EPB41L2, SYT7, PAK3, DSTN, TRIM2, DDX21, FBXO32, RPL22L1, RAD51AP1, ANK3, MCM6, RPL4, DKK3, SAA1, COXFA4, PHLDA2, ARFGEF3, PDK1, BACE2, PLXDC2, TUBB2A, CENPK, CRIP1, RHOB, MT1H, B3GNT6, TXN, JUND, COL27A1, RPL39, RBM47, RFLNA, HSPA2, CFD, C1orf115, BHLHE40, MSMO1, MCF2L, CCND1, RAC1, TNFAIP3, RSAD2, CAMP, FOXP1, CLTB, EIF3F, TTC3, DPEP1, NUSAP1, SERINC2, TPSG1, DIAPH3, TOMM20, FBP1, PTMA, NEURL1, HNF4A, GADD45G, ZKSCAN1, GPA33, SYNE2, MT1F, CDC42BPA, UGT2B17, PPIC, AGR3, NUCB2, COL17A1, POLR1G, DUSP6, RNASE1, SEC61B, PRAC1, RPL3, IFITM3, CEACAM5, ABCE1, NCOA7, EIF2S3, KMT2C, DDR1, STOM, SPTLC2, H1-2, TIMP3, HMGB1, SUPT16H, TAMALIN, SSR4, VPS13C, TBC1D2B, SULF2, RAP2B, BEST4, GALNT6, PGRMC1, TMEM54, CREB3L1, JAK1, ZBTB20, SRM, KLK6, CXCL8, CEACAM6, LPP, TMEM123, RPLP1, RSL24D1, H2AX, MTPN, PTPRC, MGLL, ERLN, UBE2C, ITGB1, ANXA11, RPS8, NSA2, PIM3, PTPN6, TMPO, EPB41L1, FTL, BDP1, CDKN1A, MLLT3, FAM162A, ACOT7, ETS2, NRARP, ATP8B1, CTSZ, BUB1, BRI3BP, UBE2H, FNIP2, ATP10B, RPL36A, PLAAT3, S100A13, PLBD1, S100A4, NCAPG2, PPDPF, CYB5A, MSLN, UCP2, STX19, PDK4, SQLE, PPP1R15A, BTG1, FOXM1, RHOG, CDK1, FKBP2, IRF7, UBE2T, MISP, HSPB1, SNX9, NUCKS1, RPL21, EMP2, CD44, QSOX1, SERPINA1, DHRS9, ID2, CEBPZ, DCP2, GADD45A, ERO1B, TRIM31, LGALS9, ZFP36L2, ABHD2, SCML1, LAMB3, GAS6, PDCD4, ADCY5, TPM1, TRMT112, CSKMT, NEDD9, PPP1R14B, TINAGL1, CENPU, PADI2, CEACAM1, ITGA6, ZBTB7B, PLOD2, ALDH1B1, SPDEF, ELOB, SLC20A1, SKA2, DSC2, IER2, SSR3, KRT18, NHERF4, FXYD3, PRSS3, S100P, CRYBG1, SLC40A1, HID1, ARHGEF11, ACTG1, PGM2L1, POMP, INPP5D, CCND2, PLAAT4, MAPK3, PUM3, HSP90B1, PDIA3, DDX60L, PSTPIP2, MCM7, SGO2, SPINK4, AKR1C3, HSPA8, TCIM, NBPF19, SLC26A2, PCK1, RNF43, ANLN, CD2AP, TCEA3, TNFSF10, INSIG1, ACTR3, AQP5, DDX18, TCF7L2, SH2D6, MET, SMARCC1, GRINA, PPP4R2, PRKG2, KRT6B, ELF3, RPS3A, PLPP1, MARCKSL1, PIM1, PPIF, DTYMK, PRSS22, IFIT1, AGO2, SNX3, SLC67A1, VMP1, TUBB4B, PTPRJ, NOTCH1, CMSS1, AREG, CES2, CD9, RNF186, NHERF2, NPTX2, RHOC, RPS20, HIF1A, RPL10A, MUC5B, MIER3, CD74, HLA-B, NAP1L4, MRE11, CD24, SELENOK, PAG1, MYO15B, CAMLG, ANXA3, IGF2BP1, EPHA2, MCM4, FEM1C, NFIA, PNN, MAB21L4, RAB32, GADD45GIP1, TMEM181, SH3KBP1, EREG, C4BPB, MUC2, EHF, NFKBIZ, EGR1, MACROH2A1, SMTN, SRSF2, GDF15, RAB26, POLR2A, TMBIM1, RPS6KA3, SELENOM, VASP, KRT23, DSG2, DMBT1, TDP2, YWHAB, ADRA2A, SCNN1A, TOP2A, PMAIP1, H1-0, SPTAN1, EIF1B, IFIT3, ANKRD10, CLRN3, LIMS1, RPL19, AHNAK2, CENPE, MCM5, CRTAP, SH3BGRL3, ZYX, CKB, SET, RPS23, IRS2, ALOX5AP, ESRP1, CHP1, PABPC1, EIF3E, LIPH, CCDC6, SPRY2, TRANK1, ARL14, CTSE, KNOP1, ST6GALNAC1, RPL9, PTPN18, GRK5, PFN1, CA12, BZW1, SLC7A11, DDIT4, MYOM1, CHD4, TMEM238, MGAT4A, MT1E, DHRS11, TP53I3, GPT, NCAPD2, ATOH1, SLC9A3, TSPAN13, S100A11, ASF1B, MB, KLK11, SLC38A2, RPL31, BMX, ECT2, PPP1R12B, FAM111B, XAF1, EIF1, SLC25A5, HEPH, SMC1A, ANAPC16, HSPA1B, DUOXA2, JMY, HHLA2, PHGR1, MCM8, ARPC2, PTPN12, TUBB, PSMA7, USP1, RFK, PRR15, VIM, MTUS1, KIF4A, CDCA8, SELENBP1, ACAA2, CENPH, KIT, CDKN2B, OLFM4, COL9A3, IFI27, ZNF703, CXCR4, METTL9, NCK2, ADGRG6, TPR, LYAR, GTSE1, CDK6, FAT1, TMCC3, INSR, GBP1, PBXIP1, AKR1B10, GUCY2C, RGS1, UBA2, CD55, KLF4, FDPS, B3GALT5, RPL27, OSTC, GSTO1, ATRX, IL1R2, NXPE4, SMS, BMP4, IGFBP3, RHOF, SORL1, ANP32E, GRN, CCDC85B, DDX5, SPIB, RPS19, SLC38A1, PHGDH, DUSP4, FABP1, MLEC, MINPP1, GPR15LG, CENPF, HMGCS1, ECM1, CYP3A5, FMOD, NCOA4, ICA1, PLSCR1, DPYSL3, PIK3CG, PLK1, C11orf86, PRDX1, MT1M, ANXA1, DLGAP5, PGK1, ACVRL1, MUC12, C6orf62, PCCA, ADM, SMCHD1, CA4, L1TD1, HBEGF, HMGN3, TFF3, TTC39B, POU3F1, CCL20, RAB13, SDC4, RMI2, KIF20B, CA2, HSPE1, CCDC167, SAP18, PRSS56, SMC4, LAMC2, GINS2, TSC22D1, ROCK1, PKM, ID4, TTF2, SPINT1, MAP7, JUNB, RPS2, NASP, CCNA2, CDA, MRPL18, HSPA6, LAMA1, EPHB3, PLAC8, MAFB, CLIC3, FYB1, MTIF3, RAN, NR4A1, TPM3, OTOP2, REP15, APOBR, UQCRC1, NCMAP, KAZALD1, USP2, CXCL2, SULT1A1, SMIM14, C1QBP, TAS1R3, CKAP5, JUP, CORO1B, CLDN23, TMEM97, IRAG2, C1orf21, LUC7L3, AGPAT2, CD177, AVIL, RICTOR, TST, EDN1, RIF1, PTPRF, ASS1, ATP6V1G1, ARMCX3, LBR, PRPF38B, CTNNAL1, RACK1, MYC, CTSS, PPIG, KRTCAP3, NUCLEOLIN, UQCRH, SLC3A1, BTNL3, NEBL, ABHD17C, TUBA1A, SH2D7, RFC1, STRBP, HNRNPA2B1, RPS7, BIRC5, GUCA2A, PLCD3, GPRIN3, ENAH, MDK, AQP8, SPTBN1, LGMN, DDX60, TSPO, MS4A12, ANKRD36C, UNC5C, PSIP1, ATAD2, WSB1, IER5, RRM1, FBL, LMO7, NFE2L3, MTHFD2, PRRC2B, RPL30, FIBCD1, TGM2, NBPF14, LYZ, SQSTM1, H1-5, H2AZ2, IFI27L2, TMEM236, NKD1, NR2F6, FER1L6, EPCAM, ATAD5, MATK, CHDH, CD68, HSPA1A, NAP1L1, MEIS1, GALNT7, CAPN12, GPR153, ATP2B1, RALGPS2, H3C1, H2BC9, SPAG9, PPP1R1B, PLIN3, TICAM1, VSIR, COMMD6, IFT57, CDK18, CDC20, TREH, P4HA1, SMIM31, PBK, TSC22D3, CASP6, ACSL5, C1orf116, RPL12, CTSH, SYAP1, PROX1, COL6A1, DNAJA1, TMSB10, RAB27A, BAIAP2L1, SAT1, COXFA4L2, SLC44A4, LAMP1, SNRNP25, TMEM176B, PDE9A, CCDC152, PTGER4, S100A9, SLPI, PARP1, RPSA, KRT20, IFI35, QPRT, BUB3, CARD16, GOLIM4, HMGB3, ARL6IP5, SLC17A4, OCIAD2, YWHAH, PIGR, MDN1, ARHGAP11A, ZC3H13, OTOP3, KRT8, KLF5, LCN15, FES, IRF2BP2, VAMP8, POLR1H, PLPP2, SFN, PARM1, MT1X, ANP32B, BSG, LMAN1, TRPM5, RAB25, SLC26A3, CTNNA1, CXXC5, CCSER1, CCDC88B, FSIP2, EEF1A1, RPS13, NAMPT, SLK, RPL37, FRY, RPIA, EIF2AK2, TP53INP2, ERI3, IGFBP2, PDLIM1, SELENOW, MYH9, TRIB3, MAST2, RPS25, GADD45B, CIP2A, ADD3, ERO1A, SRGN, GTF3A, GGT6, TSPAN1, UACA, ODC1, PSAP, PLCE1, CDHR2, NEDD4L, GNG13, RAP1GAP, COXFA4L3, RPS14, PNISR, NFIB, GGCT, DNAJB1, ALDH1A1, CNKSR3, MCM2, SATB2, ISG15, H2AC12, LIG1, PDIA4, CEACAM7, CLDN8, KLK10, ITM2B, FABP5, VEGFA, RPS4X, NFKBIA, BMP2, DNAJC10, ZFHX3, PPP1R10, RPL7, TIMP2, PLAUR, LMNA, RARRES1, ATP1B1, PRNP, PTMS, H3-3B, ECI2, TRABD2A, CLDN2, HMOX1, CASP5, IMPDH2, GLUL, SACK1E, HIP1R, EPS8L3, MT2A, H1-10, CDT1, MYLK, MYH14, CBX5, MMP7, RPS12, FKBP9, SSB, PAM, S100A14, NXPE1, CCNB1, SYPL1, SPINK5, HPGDS, AAK1, PTPRR, APOL6, RSL1D1, KCNK5, SLCO2A1, MFHAS1, LSM5, XRCC2, ERLEC1, KRT19, ARHGEF38, RPS24, RANBP2, BIRC3, PPA1, ARRDC4, ST14, ACHE, TJP3, HOXA3, CEP78, S100A16, GPRIN2, NOP53, GALNT8, CKS1B, RETREG1, BCAS1, EPAS1, SEMA3B, DPYSL2, MED29, HADH, CLDN4, SAPCD2, CA1, TK1, TINAG, DISP2, PTTG1, PMEPA1, OASL, HSPA5, EFNB2, ASAH1, HLA-A, B3GNT7, CEBPB, MUC13, CCDC68, ITGA2, LPIN2, EMP1, PLCB4, TACC1, ESD, ANXA2, PDIA6, PRUNE2, HSP90AB1, FN1, MIA3, FOXA3, TNFRSF12A, SERPINB5, SMC3, PON2, SPCS2, NACA, PLP2, VAV1, FBLIM1, PDGFA, RPL14, RBM38, DCBLD2, BMP7, PCSK1N, GNA13, PUS7L, PYCARD, GAPDH, HK2, XBP1, SMIM22, LGALS2, SLC6A8, TPX2, SLC16A9, CMTM6, MECOM, GNA11, FAM177A1, ABCG1, GNE, GSTP1, RPL34, RPS27A, SMIM5, HES4, ACTN1, RPL32, ABCG2, UBC, HSPD1, NDUFAF2, H1-4, HMGB2, FOSL2, DNAJC15, RPL23A, FAM13A, CD300LF, SESTD1, DYNC2I2, FCGBP, KCNQ4, TACC3, SULT1B1, ALDH2, IGFBP4, RPL13A, LDHB, DNMT1, GNPTAB, PRDX5, ITLN1, MXD1, ATP6AP2, DBF4, F3, JPT1, DNTTIP1, F2RL1, SMC2, HERPUD1, HEPACAM2, WFDC2, HLA-DRA, TP53INP1, CCNI, AFAP1L2, MYO6, MUC17, GBP2, CYP3A4, CXCL16, CCT2, GDPD3, CHD6, DST, SUSD6, C1QTNF12, WDR43, S100A6, PRDX4, MIS18BP1, MEP1A, TMEM45B, MAN1A1, RHOD, CXCL3, TCEA1, MYL12A, FUCA1, EPS8L1, GNAQ, HSPH1, TMPRSS4, EEF1B2, ARL4A, BICDL2, UGCG, PRKDC, GSN, TMSB4X, GMNN, MUC4, MAOA, BRCA1, FOS, ANKRD12, REG4, ISG20, HNRNPH1, H2AC11, ELF1, HACD3, TC2N, SLC2A1, BHLHE41, PPP1R14D, GNAI2, TM4SF5, SECTM1, CTTNBP2NL, SH3PXD2A, RPL36, SOD3, RARRES2, CITED2, TMEM176A, ARID4B, RAB11FIP1, CAP1, CDHR5, ATP9A, MLPH, CAPG, RPS15A, MX1, TMEM63A, GIPC1, PRXL2A, LDHA, ATP2A3, TMEM106B, DUOX2, TSPAN3, ZWINT, SLC51B, UBE2S, DSP, DUT, PTPRH, MYL12B, CD63, ELAPOR1, RPS5, TYMP, SCD, SQOR, MGST2, HMGA1, IL3RA, NUPR1, POU2F3, DYRK2, KCNK1, AKAP19, SDCBP2, NOS2, GPR160, LCN2, ALDOB, LRRC19, SLC4A7, SH3BGRL, IL13RA1, IER5L, VSNL1, HMGN1, ENC1, LGALS3BP, PHLDA1, UGDH, BRCA2, SOCS3, ECE1, VIL1, ZNF292, CD99, RPL5, SOX9, FOXO3, RHPN2, ABRACL, ITPRID2, CLDN1, EPS8, IL18, SOWAHC, OGDHL, SPINK1, TUBA1B, IFI6, PKIB, CKAP4, PLS1, TFF2, CPNE3, CA7, LRRC75A, FRYL, TESC, CBX3, PPARD, AQP3, RND3, PRDX6, EPSTI1, RPL6, RPA3, CDC42EP5, KRT17, AMD1, SLC60A1, ERN2, KIF11, TCEAL9, RBM28, CCDC28B, TM4SF1, ABCB1, LAMA3, SAMD9, SNRPD1, CENPW, LAPTM4B, FGFR4, MXI1, CPAP, YBX3, PITX1, RPLP0, TPRN, LSR, NPM1, BTNL8, RETNLB, RAB3B, ITM2C, WNK4, HMGCS2, PERP, HPGD, CCNB2, RPS9, DHRS3, IRF1, METRNL, EGLN3, ATP2C2, MYADM, PEBP1, RTN4, NDFIP2, SMPDL3A, ZG16, HSP90AA1, LRRC1, RPS21, PCNA, MYO7B, ETHE1, SKAP2, CDH17, CAPN9, HELLS, IL32, SIRT6, AHCYL2, DLL1, ANXA4, REXO2, KRAS, TFF1, PAFAH1B3, ARGLU1, BTF3, MT1G, SPCS1, CTSA, FHL2, CSK, SLCO3A1, TET2, NOTCH2, HRCT1
Column: EMMM-13-e14123-s001.xls-Data-Unnamed_1
Caption: genes as outlined in main text. For epithelial cell cluster marker genes, see Table **EV4**  Table EV4  Click here for additional data file

Genes (15): DNMT1, NOTCH1, PIK3CA, AXIN2, BRAF, HRAS, SMAD4, FBXW7, KRAS, CSMD3, APC, TP53, PI4KA, CUBN, TGFBR2
Column: EMMM-13-e14123-s009.xls-Data-Unnamed_2
Caption: associated with the serrated progression pathway and tumor P008 was colitis‐associated (Tables EV1 and **EV2**)  Table EV2  Click here for additional data file

Paper: PMC8495451
